Gene lists read by software from the paper's tables and supplementary files (Rummagene). Names were converted to human gene symbols, whatever the organism studied; row order is not kept.

Genes (43): ALDOA AURKC CDK1 CDK2 CDK4 CDK5 CDK6 CDK7 CKB CSNK2A1 CSNK2A2 DAPK2 GRK1 GRK2 GRK5 GRK6 GSK3B HSPA5 LCK MAP2K1 MAP2K2 MAPK1 MAPK11 MAPK12 MAPK14 MAPK3 NME1 NME2 PCK1 PDK2 PDK4 PGK1 PHKG1 PIM2 PRKACA PRKG1 SRC STK16 STK38 STK38L TGM2 UHMK1 ZAP70
Column: mmc8.xlsx-Kinase_pair-Unnamed_1
Caption: PhosphoSitePlus57 because docking programs are too computationally expensive to calculate all data in databases (**Data S7**)  Data S7. Functional annotation of proteins in general protein interactome and non-interacting protein pairs retrieved from databases. (protein structures used in computational docking were retrieved from PDB datrabase); related to Figure 4

Genes (95): ACP1 AICDA ALDOA BAX BIRC5 BLVRA BUB3 CCND3 CCNH CDK1 CDK2 CDK4 CDK5 CDK6 CDK9 CDKN2D CKB CRYBB2 CSNK2B CTPS1 DAPK2 DHPS DRG1 DUSP3 FBP1 FOXM1 GMFB GRK1 GRK5 GRK6 GSTA4 H3C1 HRAS HSPA5 INSIG2 KCNN4 MAOA MAP2K1 MAPK1 MAPK11 MAPK12 MAPK14 MAPK3 MCTS1 MIP NDUFA12 NDUFB6 NME1 NME2 OTUB1 PAICS PDC PDHA1 PDHA2 PDK1 PEBP1 PFKFB3 PGK1 PHKG1 PKM PPP1CA PPP2CA PRDX1 PRDX6 PRKACA PRKG1 PTS RAP1B RCC1 RGS13 RHOA RPL11 RPS27 S100A9 SAT1 SLC25A4 SOD2 SPHK1 SRC STK16 STK38 STK38L STMN1 STXBP2 SULT4A1 SUV39H1 TBXA2R TYMS UBE2I UGDH VDAC1 WDR77 YWHAQ YWHAZ ZAP70
Column: mmc8.xlsx-Kinase_pair-Unnamed_4

Genes (41): ALDOA AURKC CDK1 CDK2 CDK4 CDK5 CDK6 CDK7 CSNK2A1 CSNK2A2 DAPK2 GRK1 GRK2 GRK5 GSK3B HSPA5 LCK MAP2K1 MAPK1 MAPK11 MAPK12 MAPK14 MAPK3 NME1 NME2 PCK1 PDK2 PDK4 PGK1 PHKG1 PIM2 PRKACA PRKG1 PRKG2 SRC STK16 STK38 STK38L TGM2 UHMK1 ZAP70
Column: mmc8.xlsx-Kinase_pair-Kinase-Random_substrate_pair

Genes (92): AICDA ALDOA BIRC5 BLVRA BUB3 CCND3 CCNH CDK1 CDK2 CDK4 CDK6 CDK9 CDKN2D CKB CRYBB2 CSNK2B CTPS1 DAPK2 DHPS DRG1 DUSP3 FBP1 FOXM1 GMFB GRK1 GRK5 GRK6 GSTA4 H3C1 HRAS HSPA5 INSIG2 KCNN4 MAOA MAP2K1 MAPK1 MAPK11 MAPK12 MAPK14 MAPK3 MCTS1 MIP NDUFA12 NDUFB6 NME1 NME2 OTUB1 PAICS PDC PDHA1 PDHA2 PDK1 PEBP1 PFKFB3 PGK1 PHKG1 PKM PPP1CA PPP2CA PRDX1 PRDX6 PRKACA PRKG1 PTS RAP1B RCC1 RGS13 RHOA RPL11 RPS27 S100A9 SAT1 SLC25A4 SOD2 SPHK1 SRC STK16 STK38 STK38L STMN1 STXBP2 SULT4A1 SUV39H1 TBXA2R TYMS UBE2I UGDH VDAC1 WDR77 YWHAQ YWHAZ ZAP70
Column: mmc8.xlsx-Kinase_pair-Unnamed_9

Paper: PMC10250834
